Paper: PMC5112611
Gene lists read by software from the paper's tables and supplementary files (Rummagene). Names were converted to human gene symbols, whatever the organism studied; row order is not kept.

Column: or-36-06-3161.nxml--Gene
Caption: Green Real-time PCR Master Mix (Takara, Shiga, Japan). Primers for qRT-PCR are listed in **Table III**  Real-time PCR primersGAPDH (HUMAN)PLA2G1BPLA2G5PLA2G6PLA2G2DAKT1PIK3R1PIK3R3
Genes (7): PIK3R1, AKT1, PLA2G5, PLA2G6, PLA2G2D, PIK3R3, PLA2G1B
